Paper: PMC10812878
Source: Rummagene, which extracts columns of genes from supplementary tables. Genes are given as human symbols even where the study used another organism, and not in the table's order.

Column: v1.xml-Table_1-Gene_name
Genes (11): GFAP, GAD1, OPN1SW, TMEM215, ONECUT1, RPE65, C1QA, ACTB, RGS5, SNCG, RHO

Column: v1.xml-Table_3-Protein
Genes (25): INPP4B, INPP5E, PTEN, PIP4P2, SBF1, VAC14, MTMR7, INPP4A, MTMR3, INPP5J, INPP5D, PIP4P1, MTMR14, MTMR2, MTMR6, MTMR4, SYNJ2, OCRL, TPTE2, INPP5B, MTM1, MTMR1, MTMR8, SYNJ1, SACM1L

Column: v1.xml-Table_5-Protein
Genes (24): INPP5D, INPP5B, INPP5E, SACM1L, MTMR4, INPP4B, OCRL, INPPL1, PIP4P2, PTEN, INPP4A, MTMR7, MTMR2, SYNJ1, INPP5J, MTMR6, SYNJ2, MTMR14, PIP4P1, TPTE2, MTM1, MTMR8, MTMR3, MTMR1
